Paper: PMC7391401
Gene lists read by software from the paper's tables and supplementary files (Rummagene). Names were converted to human gene symbols, whatever the organism studied; row order is not kept.

Column: 18_2020_Article_3473.nxml--Zinc_transporter
Caption: all human ZnT and ZIP transporter proteins to be phosphorylated (Table 1 and Table **2**)  Phosphorylation sites in human ZIP transporter proteinsZIP1ZIP2ZIP3ZIP4ZIP5ZIP6ZIP7ZIP8ZIP9ZIP10ZIP11ZIP12ZIP13ZIP14
Genes (11): SLC39A5, SLC39A8, SLC39A11, SLC39A7, SLC39A9, SLC39A1, SLC39A10, SLC39A13, SLC39A14, SLC39A12, SLC39A6
